Gene lists read by software from the paper's tables and supplementary files (Rummagene). Names were converted to human gene symbols, whatever the organism studied; row order is not kept.

Genes (5): MET, NRP2, HGF, LYVE1, LCP2
Column: pone.0060164.pdf-1-Gene

Paper: PMC3629060
